Paper: PMC10877036
Gene lists read by software from the paper's tables and supplementary files (Rummagene). Names were converted to human gene symbols, whatever the organism studied; row order is not kept.

Column: fphys-15-1328362.nxml-TABLE_2-Mechanism
Genes (50): ACE ACKR3 AGTR1 AGTR2 AHSG AQP1 AQP2 CD36 CNR1 CR1 CUBN CXCL10 CXCR4 DLL1 DLL3 DLL4 EGF EGFR FABP3 HSD11B2 JAG1 JAG2 LCN2 LRP2 MUC1 NOTCH1 NOTCH2 NPHS1 NPHS2 PHGDH PLAUR PON1 PTH1R SCNN1A SLC12A1 SLC12A3 SLC26A4 SLC2A1 SLC2A2 SLC2A4 SLC9A3 TGFB1 TM6SF2 TNFRSF1A TNFRSF1B TRPC6 UMOD WNT1 WNT4 WNT5A
